Paper: PMC8079771
Source: Rummagene, which extracts columns of genes from supplementary tables. Genes are given as human symbols even where the study used another organism, and not in the table's order.

Column: fcell-09-649277.nxml--Gene
Caption: normalization. The primers were purchased from BioTNT (China) and primer sequences are shown in **Table 1**  Primer sequencesALPAng-2Ang-4CLROCNOPNOSXRAMP1RAMP3RUNX2SDF-1Slit3VEGFAGAPDH
Genes (8): BGLAP DCLK3 GAPDH RAMP1 RAMP3 RUNX2 SPP1 VEGFA
